Paper: PMC4017825
Source: Rummagene, which extracts columns of genes from supplementary tables. Genes are given as human symbols even where the study used another organism, and not in the table's order.

Column: BMRI2014-319651.pdf-10-DMP-1
Genes (5): DMP1, BGLAP, SPP1, RUNX2, DSP

Column: BMRI2014-319651.pdf-11-DMP-1; BMRI2014-319651.pdf-14-DMP-1
Genes (5): IBSP, RUNX2, SPP1, DSP, BGLAP

Column: BMRI2014-319651.pdf-15-0_1
Genes (6): DMP1, DSP, BGLAP, SPP1, RUNX2, IBSP
